Paper: PMC4880039
Gene lists read by software from the paper's tables and supplementary files (Rummagene). Names were converted to human gene symbols, whatever the organism studied; row order is not kept.

Column: emss-68213.nxml--Gene
Caption: proteins or peroxisome biogenesis factors, which are involved in the biogenesis of the organelle (**Table 1**)  Genetic basis of peroxisomal disordersPeroxisome biogenesis disordersPEX1neonatal adrenoleukodystrophy, infantile Refsum diseasePEX2infantile Refsum diseasePEX3PEX5neonatal adrenoleukodystrophyPEX6PEX10PEX12PEX13PEX14PEX16Mild Zellweger syndrome spectrum disorderPEX19PEX26PEX11βPEX7614879Single peroxisomal enzyme and transporter deficienciesFatty acid β-oxidationACOX1HSD17B4Perrault syndrome 1SCP2AMACRCongenital bile acid synthesis defect 4ABCD1ABCD3Fatty acid α-oxidationPHYH/PAHXEther phospholipid biosynthesisGNPATAGPSFAR1Bile acid maturationBAATGlyoxylate metabolismAGXTHydrogen peroxide metabolismCATOthersALDH3A2DAO
Genes (27): ABCD1, ABCD3, ACOX1, AGPS, AGXT, ALDH3A2, AMACR, BAAT, CAT, DAO, FAR1, GNPAT, HSD17B4, PEX1, PEX10, PEX12, PEX13, PEX14, PEX16, PEX19, PEX2, PEX26, PEX3, PEX5, PEX6, PEX7, SCP2
